Source: Rummagene, which extracts columns of genes from supplementary tables. Genes are given as human symbols even where the study used another organism, and not in the table's order.

Genes (9): CACNA2D1, CAMKMT, CXCL12, ELAVL2, FST, MGAT4A, MUCL3, NEK7, TM9SF2
Column: pgen.1002134.s010.xls-Sheet1-Gene_Nearest_Top_SNP
Caption: 1,434 controls. We performed GWAS (Figure S1) and report the top regions at P<10−5 (**Table S2**)  Top hits for GAIN+TGEN GWAS. *top SNP was imputed. #SNPs @ P<10−5 indicates the number of SNPs within 150 kb on either side of the top SNP that were associated at P<10−5 and is reported as genotyped/imputed. SNPs are reported in genome forward (b36) orientation.(XLS)  Click here for additional data file

Genes (6): CD276, HNRNPC, MGAT4A, NFIA, SGCG, SYNE1
Column: pgen.1002134.s012.xls-Sheet1-Unnamed_3
Caption: in the Wellcome Trust Case Control Consortium (WTCCC) [8] BD dataset (Figure S1 and **Table S4**)  Top hits for GAIN+TGEN and WTCCC meta-analysis. SNPs are reported in genome forward (b36) orientation. Odds ratios are reported for A1 allele. PHet = Heterogeneity P-value from Cochrane's Q statistic.(XLS)  Click here for additional data file

Paper: PMC3128104
